Source: Rummagene, which extracts columns of genes from supplementary tables. Genes are given as human symbols even where the study used another organism, and not in the table's order.

Genes (14): IMMP2L, BCL2L1, MIPEP, COX6B1, AIFM2, TIMM10B, SLC25A23, BCL2, SLC25A4, BCS1L, BNIP3, SLC25A37, FIS1, SLC25A21
Column: v1.xml-Table_2-Unnamed_0

Paper: PMC4211987
